Gene lists read by software from the paper's tables and supplementary files (Rummagene). Names were converted to human gene symbols, whatever the organism studied; row order is not kept.

Genes (13): DAXX, EZH2, FANCD2, MRE11, NBN, PCNA, RAD50, RFC1, SETDB1, SMC1A, SMC3, TRIM28, ZNF274
Column: cancers-13-02211.nxml--PROTEIN
Caption: ATRX are randomly localized point mutations, determining protein loss of function (Figure 1) [7,35,36]. **Table 1**  ATRX interactors, relative binding domains, and functionDAXXEZH2HP1αMeCP2FANCD2MRE11NBNRAD50CtIPRFC1PCNAMacroH2A1.1MacroH2A1.2MacroH2A2XISTTERRACHRO1H3K9me3H3K4me0SMC1SMC3ZNF274TRIM28SETDB1

Paper: PMC8124985
